Paper: PMC7344238
Source: Rummagene, which extracts columns of genes from supplementary tables. Genes are given as human symbols even where the study used another organism, and not in the table's order.

Column: fcvm-07-00109.nxml--Unnamed_0
Caption: comparisons of them with mice and humans are also based on non-CVD focused studies (**Table 3**)  Immune response factors in human atherosclerotic lesionsB-cellsT-cellsGranulocytesDendritic cellsMacrophagesE-selectinP-selectinVCAM-1CCL2CCL5CXCL10CX3CL1TLR1TLR2TLR3TLR4TLR5
Genes (11): CCL2, CCL5, CX3CL1, CXCL10, SELE, SELP, TLR1, TLR2, TLR3, TLR4, TLR5
